Paper: PMC9331024
Gene lists read by software from the paper's tables and supplementary files (Rummagene). Names were converted to human gene symbols, whatever the organism studied; row order is not kept.

Column: 12967_2022_3531_MOESM4_ESM.xlsx-DEGs-Up-regulated_genes_WithoutCRS_vs_CRSgrade1
Caption: and a │log2 (FC)│ ≥ log2(1.5) were identified as differentially expressed genes (Additional file **4**)  Additional file 4: Table S1. Differentially expressed genes based on different CRS grade group
Genes (30): C3 CCL17 CCL20 CD14 CD276 CD300C CD300LF CD68 CMKLR1 CSF2RA CXCL16 CXCL3 CXCR5 CYBB DUSP1 FCAR FOS GNLY IFIT2 IL17F IL1B IL33 JUN LILRA1 LILRB4 LNX1 MS4A4A NCR2 PNOC RARB

Column: 12967_2022_3531_MOESM4_ESM.xlsx-DEGs-Down-regulated_genes_WithoutCRS_vs_CRSgrade1
Caption: and a │log2 (FC)│ ≥ log2(1.5) were identified as differentially expressed genes (Additional file **4**)  Additional file 4: Table S1. Differentially expressed genes based on different CRS grade group
Genes (10): ALDOC CD27 CISH CPT1B MYC PFKFB4 PPT2 PRICKLE3 TNFRSF11A ZBTB16

Column: 12967_2022_3531_MOESM4_ESM.xlsx-DEGs-Up-regulated_genes_CRSgrade1_vs_CRSgrade2
Caption: and a │log2 (FC)│ ≥ log2(1.5) were identified as differentially expressed genes (Additional file **4**)  Additional file 4: Table S1. Differentially expressed genes based on different CRS grade group
Genes (7): CCL5 CD1A CD8A IRF6 NCR1 NKG7 PTGS1

Column: 12967_2022_3531_MOESM4_ESM.xlsx-DEGs-Down-regulated_genes_CRSgrade1_vs_CRSgrade2_1
Caption: and a │log2 (FC)│ ≥ log2(1.5) were identified as differentially expressed genes (Additional file **4**)  Additional file 4: Table S1. Differentially expressed genes based on different CRS grade group
Genes (10): CRLF2 CXCL2 IL10 IL1A MICOS10 MS4A1 MS4A2 PFKFB4 RARB SIGLEC5
